Source: Rummagene, which extracts columns of genes from supplementary tables. Genes are given as human symbols even where the study used another organism, and not in the table's order.

Genes (16): SIRT5 SIRT7 KPNA4 KPNA2 MAP1LC3B KPNA3 TAFAZZIN KAT2A CPT1A YTHDF2 TRMT10C NLRP3 GAPDH NLRX1 PINK1 COX4I1
Column: ijbsv21p2891s1.pdf-0-Names

Paper: PMC12080399
